Source: Rummagene, which extracts columns of genes from supplementary tables. Genes are given as human symbols even where the study used another organism, and not in the table's order.

Genes (6): ARID1A BAP1 KDM5C KDM6A PBRM1 SETD2
Column: epi-8-486.nxml--Gene_name
Caption: BeadChip annotation in order to determine the position of the probe(s) within the gene (**Table 1**)  Table 1. Information on the CpG loci interrogated for each genePBRM1KDM6ASETD2BAP1KDM5CARID1AMLL2

Paper: PMC3741218
